Source: Rummagene, which extracts columns of genes from supplementary tables. Genes are given as human symbols even where the study used another organism, and not in the table's order.

Genes (15): APOB, KIN, VPS29, LRRN1, CRYZL1, CKAP2, APOE, CEP57, PSME1, TBCA, BIRC2, UBA2, KMT2C, S100A13, CTF1
Column: ACEL-18-e13023.nxml--geneID; ACEL-18-e13023.nxml--Nature_Plasma; ACEL-18-e13023-s001.xlsx-Table_S2-Protein; ACEL-18-e13023-s001.xlsx-Table_S3-Unnamed_1
Caption: We extracted all significant associations between SNPs rs7**4**  SNP‐protein associations and their replication in two independent setsgeneIDBIRC2CEP57PSME1VPS29APOEKMT2CCRYZL1KINS100A13C5orf38CKAP2UBA2APOBLRRN1CTF1TBCA

Genes (7): CTF1, BIRC2, CEP57, KMT2C, LRRN1, PSME1, APOE
Column: ACEL-18-e13023.nxml--Unnamed_0

Paper: PMC6826130
